Paper: PMC2693946
Gene lists read by software from the paper's tables and supplementary files (Rummagene). Names were converted to human gene symbols, whatever the organism studied; row order is not kept.

Column: v1.xml-Table_2-Gene_symbol_and_dbSNP_rs_number
Genes (58): C5, VDR, ADRB2, NOS3, CCR2, APOE, SCGB1A1, PON1, CCR5, TNF, CXCL12, SCNN1A, TCF7, NOS2, CCL11, CD14, SERPINE1, IL6, MMP3, APOB, IL1B, LTA, AGT, CETP, LTC4S, GNB3, MTHFR, IL5RA, APOA4, ADD1, LPA, ITGA2, F5, IL4, PPARG, ACE, IL13, IL4R, CSF2, NPPA, SELE, C3, GC, IL1A, TGFB1, PON2, AGTR1, LPL, CTLA4, ITGB3, ICAM1, IL9, ADRB3, LDLR, LIPC, APOC3, SELP, F7
